Paper: PMC6199554
Gene lists read by software from the paper's tables and supplementary files (Rummagene). Names were converted to human gene symbols, whatever the organism studied; row order is not kept.

Column: onco-12-2-373.nxml--Markers
Caption: and defensive reactions of the body, which are responsible for immune complications in MPNs (**Table 2**)  Dysregulated expression of immune cell-related CD markers in JAK2V617F positive MPNsCD4CCD8CD5CD68CD177CD4 CD25CD39CD274
Genes (6): CD177, CD274, CD5, CD68, CD8A, ENTPD1

Column: onco-12-2-373.nxml--Alternative_name
Genes (13): BCAM, CD40LG, GP9, GYPA, ITGA2B, ITGB3, KDR, MCAM, MPL, SELP, TF, TFRC, VCAM1
